Gene lists read by software from the paper's tables and supplementary files (Rummagene). Names were converted to human gene symbols, whatever the organism studied; row order is not kept.

Genes (5): CYP2C9, CYP2E1, CYP2D6, CYP2C19, CYP1A2
Column: main.nxml--Isozyme
Caption: Table 3 summarizes some representative substrates for the major human liver drug metabolizing CYPs. **Table 4**  Representative CYP inhibitors and inducersCYP1A2CYP2D6CYP2C9CYP2C19CYP2E1CYP3A4/5

Paper: PMC4309856
